Paper: PMC3004450
Gene lists read by software from the paper's tables and supplementary files (Rummagene). Names were converted to human gene symbols, whatever the organism studied; row order is not kept.

Column: JBB2011-856985.nxml--HDAC
Caption: studies, which mostly concern ERα, have highlighted the multiplicity of the regulations involved (see **Table 3**)  HDACs and estrogen signalingHDAC1HDAC2HDAC3HDAC4HDAC5HDAC6HDAC7HDAC9SIRT1
Genes (9): SIRT1, HDAC6, HDAC3, HDAC9, HDAC2, HDAC5, HDAC7, HDAC4, HDAC1
